Paper: PMC9815657
Gene lists read by software from the paper's tables and supplementary files (Rummagene). Names were converted to human gene symbols, whatever the organism studied; row order is not kept.

Column: pbio.3001923.s029.xlsx-Fig_7A-Unnamed_1
Caption: significant, Student t test. Data for Fig 7A and 7C can be found in **S5 Data**  Data that underlie Figs 7A, 7C and S11A–S11D.(XLSX)  Click here for additional data file
Genes (16): RASL10A, SPARCL1, TF, MEX3B, SLC26A7, SRC, ASAH1, STK16, ST8SIA5, RNF215, ELAPOR1, KCNA10, ATXN7L3, PLCD4, TRIM3, CLCNKB
